Gene lists read by software from the paper's tables and supplementary files (Rummagene). Names were converted to human gene symbols, whatever the organism studied; row order is not kept.

Genes (10): RPS25 RPS12 RPL32 RPL31 LDHB RPL30 RPS6 RPS3A RPS27 RPS14
Column: entropy-24-01116.nxml--0
Caption: The top ten differentially expressed genes in the twelve resulting clusters are given in **Table A1**  Differentially expressed genes for PBMC data found by SeuratGP9ITGA2BTMEM40AP001189.4LY6G6Fsep-05HGDPTCRATREML1ITGB3

Genes (10): CD3D IL7R LDHB IL32 CD40LG CD3E LTB CD2 AQP3 TPT1
Column: entropy-24-01116.nxml--1

Genes (10): CST3 GPX1 CD14 LGALS2 TYROBP S100A9 S100A8 LYZ FCN1 MS4A6A
Column: entropy-24-01116.nxml--2

Genes (9): CD79A VPREB3 TCL1A HLA-DQA1 MS4A1 HLA-DRA CD74 HLA-DQB1 CD79B
Column: entropy-24-01116.nxml--3

Genes (9): LST1 CD68 FCER1G MS4A7 AIF1 IFITM3 IFI30 CFD SERPINA1
Column: entropy-24-01116.nxml--4

Genes (10): GZMA HOPX GZMK NKG7 IL32 LYAR CST7 CCL5 CD8A CTSW
Column: entropy-24-01116.nxml--5

Genes (10): KLRD1 GNLY FGFBP2 SPON2 CLIC3 XCL2 CST7 AKR1C3 PRF1 GZMB
Column: entropy-24-01116.nxml--6

Genes (10): GZMA GZMB CCL5 CCL4 CST7 GZMH CD8A NKG7 FGFBP2 CTSW
Column: entropy-24-01116.nxml--7

Genes (9): RPL13 CARS1 RPS12 CCR7 CD8A CD8B RPL32 RPS6 S100B
Column: entropy-24-01116.nxml--8

Genes (10): ENHO FCER1A CLEC10A HLA-DQA2 HLA-DQA1 CD1C NDRG2 SERPINF1 HLA-DQB2 CACNA2D3
Column: entropy-24-01116.nxml--9

Genes (10): IFI6 ISG15 RSAD2 MX1 RIGI IFIT3 SPATS2L IFIT1 RTP4 HERC5
Column: entropy-24-01116.nxml--10

Genes (8): GP9 ITGB3 ITGA2B PTCRA HGD LY6G6F TMEM40 TREML1
Column: entropy-24-01116.nxml--11

Paper: PMC9407339
